Paper: PMC8837504
Source: Rummagene, which extracts columns of genes from supplementary tables. Genes are given as human symbols even where the study used another organism, and not in the table's order.

Column: 281_2022_Article_912.nxml--Gene_Locus
Caption: size of non-HLA associations is far lower in comparison to the major associations with HLA-DRB**1**  Non-HLA genetic associations with rheumatoid arthritis by December 2021MMEL1TNFRSF9PADI4MTF1POU3F1HIVEP3IL12RB2GFI1PTPN22CD2IL6RFCRL3SLAMF6CD244FCGR3ATNFSF4PTGS2PTPRCGNG4LBHRELB3GNT2SPRED2PCBP1-AS1DGUOK-AS1AFF3ACOXLSTAT4PLCL1-LINC01923CASP8CD28CTLA4TAMM41-SYN2PLCL2EOMESDNASE1L3TPRA1IL20RBTPRG1-TP63FAM193ACLNKRBPJTECANXA3ANTXR2LEF1KIAA1109DAPPTGER4ANKRD55MACIRCSF2ARHGAP26TNIP1IRF4CD83JARID2NRSN1ETV7POLR1C, NFKBEBACH2PRDM1-ATG5TNFAIP3PPIL4TAGAPCCR6AGR3-AHRSKAP2-HOXA1JAZF1IKZF1GTF2IRD1-NCF1CDK6CASTOR3-SPDYE3IRF5BLKTPD52GRHL2PVT1CCN4PLGRKTCCL21TRAF1-C5IL2RAPRKCQGATA3ZNF438WDFY4ARID5BRTKN2SFTPDTSPAN32SWAP70FADS1-FADS2-FADS3BADTPCN2PDE2A-ARAP1CEP57CUL5DDX6CXCR5LOC107984408FLI1-ETS1LOC105369698SCAF11CDK2OS9-AGAP2SH2B3-PTPN11FLT3COG6AKAP11-LINC02341CLYBLPRKCHRAD51BZFP36L1BATFPLD4RASGRP1TLE3PSTPIP1IQGAP1TXNDC11PRKCBZNF689IRF8C1QBPKSR1MED1GSDMBDLGAP1PTPN2TNFRSF11ACD226LINC01898ARID3ATYK2ILF3HAPLN4KMT2BSIGLEC6CD40C20orf181IFNGR2RUNX1UBASH3AAIREUBE2L3-YDJCCSF2RB-LOC105373023SYNGR1SMC1BGPR174-KIF4CPIRAK1
Genes (125): ACOXL AFF3 AIRE ANKRD55 ANTXR2 ANXA3 ARHGAP26 ARID3A ARID5B B3GNT2 BACH2 BAD BATF BLK BLTP1 C1QBP CASP8 CCL21 CCN4 CCR6 CD2 CD226 CD244 CD28 CD40 CD83 CDK2 CDK6 CEP57 CLNK CLYBL COG6 CSF2 CTLA4 CUL5 CXCR5 DAP DDX6 DLGAP1 DNASE1L3 EOMES ETV7 FAM193A FCGR3A FCRL3 FLT3 GATA3 GFI1 GNG4 GRHL2 GSDMB HAPLN4 HIVEP3 IFNGR2 IKZF1 IL12RB2 IL20RB IL2RA IL6R ILF3 IQGAP1 IRAK1 IRF4 IRF5 IRF8 JARID2 JAZF1 KMT2B KSR1 LBH LEF1 MACIR MED1 MMEL1 MTF1 NRSN1 PADI4 PLCL2 PLD4 PLGRKT POU3F1 PPIL4 PRKCB PRKCH PRKCQ PSTPIP1 PTGER4 PTGS2 PTPN2 PTPN22 PTPRC RAD51B RASGRP1 RBPJ REL RTKN2 RUNX1 SCAF11 SFTPD SIGLEC6 SLAMF6 SMC1B SPRED2 STAT4 SWAP70 SYNGR1 TAGAP TEC TLE3 TNFAIP3 TNFRSF11A TNFRSF9 TNFSF4 TNIP1 TPCN2 TPD52 TPRA1 TSPAN32 TXNDC11 TYK2 UBASH3A WDFY4 ZFP36L1 ZNF438 ZNF689
